Source: Rummagene, which extracts columns of genes from supplementary tables. Genes are given as human symbols even where the study used another organism, and not in the table's order.

Genes (30): NES, CTR9, MOV10, DOCK7, ATP5F1A, KRT10, MPRIP, PRKDC, LMNB1, RAD52, ATP1A3, LDHB, NONO, MED12, TARBP1, EEF1A1, HNRNPK, MED14, GAPDH, KDM6A, FUS, RBBP5, PAXIP1, ALDH2, CDC73, PAF1, KMT2D, CAPRIN1, CCAR1, LMNB2
Column: NIHMS1880932-supplement-6.xlsx-Sheet2-Unnamed_16
Caption: ~33 common proteins that interact with PAF1/PD2 in all three chemoresistant cells (Figure 3B; **Table S5**)

Paper: PMC10374878
